Source: Rummagene, which extracts columns of genes from supplementary tables. Genes are given as human symbols even where the study used another organism, and not in the table's order.

Genes (35): BTNL2, CD160, CD200, CD244, CD27, CD28, CD40, CD40LG, CD44, CD48, CD70, CD80, CD86, CTLA4, HHLA2, ICOS, ICOSLG, IDO1, KIR3DL1, LAG3, LAIR1, NRP1, PDCD1, PDCD1LG2, TNFRSF14, TNFRSF25, TNFRSF4, TNFRSF8, TNFRSF9, TNFSF14, TNFSF15, TNFSF18, TNFSF4, TNFSF9, VTCN1
Column: aging-15-204725-s016.xlsx-Sheet1-Supplementary_Table_17_The_expression_of_immune_checkpoint_for_all_LUAD_patients
Caption: as the enrichment score of gene features relevant to immunotherapy response (Figure 8E and **Supplementary Tables 17**)

Genes (196): AADAC, ABCA3, ABCA8, ABI3BP, ACADL, ADAM12, ADAMTS8, ADH1B, ADH1C, AGER, ALDH1A1, ALOX15B, ALPL, ANGPT1, AOC3, APOD, AQP1, AQP3, AQP4, AQP5, ASPM, AURKA, AURKB, BIRC5, BUB1B, C1orf116, C4BPA, C6, C7, CA3, CACNA2D2, CAPN3, CCNA2, CCNB1, CD1C, CDC20, CDC45, CDC6, CDCA3, CDCA8, CDK1, CDKN3, CDT1, CEACAM8, CENPE, CENPF, CEP55, CFTR, CHEK1, CHIA, CHIT1, CHRDL1, CLDN18, CLIC5, CLU, COL11A1, CPA3, CPB2, CRTAC1, CRYM, CTSE, CTSH, CYP4B1, DEPDC1, DLGAP5, DMBT1, DUOX1, ELN, EMCN, ERCC6L, ESPL1, EXO1, FAM107A, FBLN5, FCER1A, FCN3, FGB, FHL1, FHL5, FMO2, FMO5, FOLR1, FOXA2, FOXM1, GDF10, GINS2, GJB1, GPC3, GREM1, GSTA1, GTSE1, HIGD1B, HJURP, HLF, HMMR, HOPX, HSD17B6, IGF2BP3, IL33, ITGA8, ITIH5, KCNJ15, KIF14, KIF15, KIF18B, KIF20A, KIF23, KIF2C, KIF4A, KIFC1, KRT6A, LAMP3, LMO3, LPL, LRRC31, LRRC36, MAD2L1, MAOA, MAOB, MCM10, MCM4, MELK, MFAP4, MGP, MKI67, MMP1, MMP12, MYBL2, MYH11, NCAPG, NCAPH, NDC80, NDNF, NEK2, NR3C2, OGN, PBK, PGC, PIGR, PLA2G1B, PLK1, PLLP, PLOD2, PRG4, PRSS12, PTGDS, RAD51AP1, RAD54L, RAP1GAP, RASGRF1, RECQL4, RNASE1, ROS1, RRM2, SCGB1A1, SCN1A, SCN7A, SCTR, SELENBP1, SFTPB, SFTPC, SFTPD, SLC22A3, SLC2A1, SLC34A2, SLC44A4, SORBS2, SOSTDC1, SPARCL1, SPHK1, SPINK1, SPINK5, SPOCK1, TBX4, TCF21, TK1, TMEM100, TMEM158, TMPRSS11E, TMPRSS2, TNNC1, TNNT1, TOP2A, TPPP3, TPX2, TRIP13, TROAP, TSPAN7, TTK, TWIST1, UBE2C, UBE2S, VIPR1, VWF, WIF1, ZBTB16
Column: aging-15-204725-s009.xlsx-Sheet1-Supplementary_Table_10_Unicox_analysis_results_for_DEGs
Caption: values were identified to help with further analysis of the core characteristics of FA (**Supplementary Table 10**)

Genes (222): AADAC, ABCA3, ABCA8, ABI3BP, ACADL, ADAM12, ADAMTS8, ADH1B, ADH1C, AGER, AGTR2, ALDH1A1, ALDH3A1, ALOX15B, ALPL, ANGPT1, AOC3, APOD, AQP1, AQP3, AQP4, AQP5, ASPM, AURKA, AURKB, BIRC5, BUB1B, C1orf116, C4BPA, C6, C7, CA3, CACNA2D2, CAPN3, CCNA2, CCNB1, CD1C, CDC20, CDC45, CDC6, CDCA3, CDCA8, CDK1, CDKN3, CDT1, CEACAM8, CENPE, CENPF, CEP55, CFD, CFTR, CHEK1, CHIA, CHIT1, CHRDL1, CLDN18, CLIC5, CLU, COL11A1, CPA3, CPB2, CRTAC1, CRYM, CTSE, CTSH, CYBRD1, CYP4B1, DEPDC1, DLGAP5, DMBT1, DUOX1, ELF5, ELN, EMCN, EPYC, ERCC6L, ESPL1, EXO1, FABP4, FAM107A, FBLN5, FCER1A, FCN3, FGB, FGFR3, FHL1, FHL5, FLRT3, FMO2, FMO5, FOLR1, FOSB, FOXA2, FOXM1, GDF10, GINS2, GJB1, GPC3, GPM6A, GREM1, GSTA1, GTSE1, HBB, HIGD1B, HJURP, HLF, HMGCS2, HMMR, HOPX, HPGD, HSD17B6, IGF2BP3, IL33, ITGA8, ITIH5, KCNJ15, KIF14, KIF15, KIF18B, KIF20A, KIF23, KIF2C, KIF4A, KIFC1, KRT6A, LAMP3, LGALS4, LMO3, LPL, LRRC15, LRRC31, LRRC36, LTF, MAD2L1, MAOA, MAOB, MCM10, MCM4, MELK, MFAP4, MGP, MKI67, MMP1, MMP12, MMP28, MMRN1, MSLN, MYBL2, MYH11, NCAPG, NCAPH, NDC80, NDNF, NEK2, NR3C2, OGN, PAEP, PBK, PCSK2, PGC, PIGR, PLA2G1B, PLK1, PLLP, PLOD2, PRG4, PRSS12, PTGDS, RAD51AP1, RAD54L, RAP1GAP, RASGRF1, RECQL4, RNASE1, ROS1, RRM2, SCGB1A1, SCGB2A1, SCN1A, SCN7A, SCTR, SELENBP1, SFTPB, SFTPC, SFTPD, SLC22A3, SLC2A1, SLC34A2, SLC44A4, SLPI, SORBS2, SOSTDC1, SPARCL1, SPHK1, SPINK1, SPINK5, SPOCK1, SYBU, TBX4, TCF21, TK1, TMEM100, TMEM158, TMPRSS11E, TMPRSS2, TNNC1, TNNT1, TOP2A, TPPP3, TPX2, TRIP13, TROAP, TSPAN7, TSPAN8, TTK, TWIST1, UBE2C, UBE2S, VIPR1, VWF, WIF1, ZBTB16
Column: aging-15-204725-s007.xlsx-Sheet1-Supplementary_Table_8_DEGs_results_between_different_FARGs_clusters
Caption: conducted a meticulous functional enrichment analysis to gain a deeper understanding of these DEGs (**Supplementary Table 8**)

Paper: PMC10258028
